Paper: PMC9811798
Source: Rummagene, which extracts columns of genes from supplementary tables. Genes are given as human symbols even where the study used another organism, and not in the table's order.

Column: 12859_2022_5114_MOESM2_ESM.xlsx-Supplementary_Table_S1-SCZ1-Supplementary_Table_S1_Significant_genes_identified_by_OWC_aSPU_GATES_sumSTAAR_and_GW_in_SCZ1_data
Caption: OWC, aSPU, GATES, sumSTAAR and GW. GW represents the aggregation of genes identified by S**2**  Additional file 2. Significant genes identified by OWC, aSPU, GATES, sumSTAAR, and GW in SCZ1 data, SCZ2 data and UKB data
Genes (136): AKT3, ANKS1B, AS3MT, ATF6B, ATP6V0A1, ATP6V0E1, BANF1, BORCS7, BTN2A2, BTN3A2, C2, C2orf69, C6orf15, CACNA1C, CAMTA1, CATSPER1, CDH13, CDH4, CDSN, CFB, CLIC1, CNNM2, CNTN4, CNTN5, COA8, CST6, CTNNA2, CTNNA3, CUL9, CYP17A1, DDAH2, DLGAP1, DNAH14, DNPH1, DPP6, DPYD, DXO, EIF1AD, FOXP1, FTCDNL1, GALNT18, GATAD2A, GOLGB1, GPD1L, H1-4, H1-5, H2AC13, H2AC14, H2AC15, H2AC16, H2BC13, H2BC14, H2BC15, H2BC17, H2BC5, H3C10, H3C11, H4C11, H4C12, HFE, HLA-B, HLA-DQA1, HLA-DQB1, HLA-DRB1, HLA-F, HSPE1-MOB4, ITIH3, LRP1B, LY6G6C, MACROD2, MAD1L1, MAIP1, MAU2, MICB, MOB4, MOG, MPIG6B, MRM2, MSH5, NALF1, NELFE, NKAPL, NPAS3, NT5C2, NUDT1, OPCML, OR10A5, OR2B2, PELI2, PGBD1, POM121L2, PRKN, PRSS16, PSORS1C1, PTK7, PTPRT, RBFOX1, SAPCD1, SDCCAG8, SELE, SFXN2, SIRPB1, SKIC2, SLC17A4, SLC45A1, SNX19, SNX8, SRF, SRR, TAP1, TAP2, THOC7, TMEM132D, TNXB, TRAPPC3L, TSSK6, TTBK1, TYW5, VARS1, VWA7, WBP1L, WWOX, YJEFN3, ZFP57, ZKSCAN3, ZKSCAN4, ZKSCAN8, ZNF165, ZNF184, ZNF860, ZSCAN12, ZSCAN16, ZSCAN23, ZSCAN26, ZSCAN31, ZSCAN9

Column: 12859_2022_5114_MOESM2_ESM.xlsx-Supplementary_Table_S2-SCZ2-Supplementary_Table_S2_Significant_genes_identified_by_OWC_aSPU_GATES_sumSTAAR_and_GW_in_SCZ2_data
Genes (515): ABCB1, ABCB9, ABT1, ACTR5, ADAMTSL3, AKAP6, AKT3, ALAS1, ALDOA, ALK, AMBRA1, ANAPC7, ANKRD44, ANP32E, AP3B2, APH1A, ARFGAP2, ARHGAP1, ARL3, ARL6IP4, ARNT, ARPC3, AS3MT, ASPHD1, ATF6B, ATG13, ATP13A1, ATP2A2, ATP6V1G2, ATPAF2, ATXN7, BAG5, BAK1, BANK1, BAP1, BCL11B, BOLL, BORCS7, BRD2, BTBD18, BTN1A1, BTN2A1, BTN2A2, BTN3A1, BTN3A2, BTN3A3, C12orf76, C1orf54, C2, C2orf69, C3orf49, C4A, C4B, C6orf15, CA14, CACNA1C, CACNA1I, CACNA2D3, CACNB2, CARMIL1, CCDC134, CCHCR1, CDC25C, CDH13, CDK2AP1, CDSN, CENPM, CEP170, CFAP206, CFB, CHADL, CHRM4, CHRNA2, CHRNA3, CHRNA5, CHRNB4, CIART, CILP2, CKB, CLCN3, CLIC1, CLP1, CNNM2, CNOT1, CNOT7, CNTN4, CNTN5, CNTNAP2, COA8, COQ10B, CORO7, CORO7-PAM16, CPB2, CPEB1, CPNE7, CREB3L1, CSMD1, CSTPP1, CTNNA2, CTNNA3, CTNND1, CTSK, CUL3, CUTA, CYP17A1, CYP21A2, CYP2D6, CYP2D7, DDAH2, DDX39B, DGKI, DGKZ, DLGAP1, DMAP1, DNAH1, DNAJC19, DOC2A, DOP1A, DOP1B, DPP6, DPYD, DRC3, DRD2, DSTYK, DXO, ECM1, EEF1A2, EFHD1, EHMT2, EMX1, EP300, EPHX2, ESAM, ETF1, EYS, F2, FAM216A, FAM53C, FANCL, FES, FEZF1, FIMP1, FOXO3, FOXP1, FTCDNL1, FURIN, FXR1, GABBR2, GALNT10, GALNT18, GAPT, GATAD2A, GID4, GIGYF2, GLI1, GLIS3, GLT8D1, GLYCTK, GMIP, GNL3, GPD1L, GPM6A, GRAMD1B, GRIA1, GRID1, GRM3, GTF2A1, H1-1, H1-2, H1-4, H1-5, H1-6, H2AC1, H2AC11, H2AC12, H2AC13, H2AC14, H2AC15, H2AC16, H2AC17, H2AC4, H2AC6, H2BC1, H2BC11, H2BC12, H2BC13, H2BC14, H2BC15, H2BC17, H2BC3, H2BC5, H2BC9, H3C1, H3C10, H3C11, H3C12, H3C2, H3C3, H3C7, H4C1, H4C11, H4C12, H4C13, H4C2, H4C3, H4C6, H4C7, H4C9, HAPLN4, HARBI1, HCN1, HFE, HIRIP3, HLA-B, HLA-DMA, HLA-DMB, HLA-DOA, HLA-DOB, HLA-DQA1, HLA-DQB1, HLA-DRB1, HLA-F, HMGN4, HPF1, HSPA1A, HSPA1B, HSPA1L, HSPA8, HSPA9, HSPD1, HSPE1, HSPE1-MOB4, HYKK, IFT81, IGSF9B, IL20RB, IMMP2L, INHBC, INHBE, INO80E, IP6K3, IREB2, ITIH1, ITIH3, ITIH4, ITPR3, KCNB1, KCNJ13, KCNN3, KCTD13, KDM3B, KDM4A, KIF20B, KIFC1, KLC1, KLF12, KMT2E, KMT5A, L3MBTL2, LEMD2, LETM2, LIMA1, LPP, LRMDA, LRP1, LRP1B, LRP4, LRRN3, LSM2, LST1, LTA, LTB, LY6G6C, MACROD2, MAD1L1, MAGI2, MAIP1, MAMDC2, MARK3, MARS2, MAU2, MCCD1, MCHR1, MDK, MED19, MGAT3, MICB, MLN, MOB4, MOG, MPHOSPH9, MPIG6B, MRPS21, MRTFA, MSANTD2, MSH5, MSL2, MTRFR, MUSTN1, MYO16, MZF1, NAB2, NAGA, NALF1, NCR3, NDUFA13, NDUFA6, NEK1, NEK4, NELFE, NELL1, NEMP1, NEU1, NFATC3, NFKBIL1, NGEF, NKAIN1, NKAPL, NMB, NPAS3, NRGN, NRXN3, NT5C2, NT5DC2, NTM, OGFOD2, OPCML, OR10A4, OR2B2, OR2D2, OTUD7B, PBRM1, PBX4, PCCB, PDE4D, PELI2, PGBD1, PGM3, PHETA2, PHF1, PHF7, PITPNA, PITPNM2, PLA2G15, PLCL1, PLEKHO1, POM121L2, PPARGC1A, PPDPF, PPM1F, PPM1M, PPP1CC, PPP1R13B, PPP1R16B, PPP2R3A, PPP4C, PPTC7, PRKCE, PRKD1, PRKG1, PRKN, PRPF3, PRRG2, PRSS16, PSMA4, PSMB8, PSMB9, PSORS1C1, PSORS1C2, PTGIS, PTK6, PTPRF, PTPRT, RAD9B, RBBP5, RBFOX1, RBMS3, REEP2, RERE, RFT1, RFTN2, RGS6, RILPL2, RPL13, RPS19BP1, RRAS, RWDD2A, RYR3, SAPCD1, SATB2, SBNO1, SCAF1, SCGN, SDCCAG8, SEC11A, SELENOH, SEPTIN3, SETD6, SF3B1, SFMBT1, SFXN2, SFXN5, SH3RF1, SHISA8, SKIC2, SLC17A1, SLC17A2, SLC17A3, SLC17A4, SLC32A1, SLC39A8, SLC44A4, SLC45A1, SLC67A2, SMDT1, SMG6, SMIM45, SNAP91, SNORC, SNX19, SORCS2, SOX5, SPATS2L, SPCS1, SPG7, SREBF2, SRMS, SRPK2, SRR, STAG1, STAT6, STIMATE, STIMATE-MUSTN1, STOX1, SUFU, SUGP1, SYNGAP1, TAOK2, TAP1, TAP2, TARS2, TBX6, TCF20, TCF4, TENM3, THOC5, THOC7, TJAP1, TLCD3B, TLR9, TM6SF2, TMEM132D, TMEM174, TMEM219, TMX2, TNF, TNFRSF13C, TNXB, TOM1L2, TRANK1, TRAPPC3L, TRIM38, TRIM8, TRMT61A, TRPM6, TSHZ2, TSNARE1, TSSK6, TWF2, TYW5, UBE2M, UNC13C, UQCC2, UQCC5, VARS1, VPS29, VPS45, VRK2, VSIG2, VWA7, WBP1L, WBP2NL, WDR73, WDR82, WHR1, WWOX, XRCC3, YJEFN3, YPEL4, ZBTB12, ZBTB9, ZDHHC2, ZDHHC5, ZFP57, ZFYVE21, ZKSCAN3, ZKSCAN4, ZKSCAN8, ZNF165, ZNF184, ZNF322, ZNF365, ZNF391, ZNF408, ZNF536, ZNF592, ZNF804A, ZSCAN12, ZSCAN16, ZSCAN2, ZSCAN23, ZSCAN26, ZSCAN31, ZSCAN9, ZSWIM6

Column: 12859_2022_5114_MOESM2_ESM.xlsx-Supplementary_Table_S3-UKB-Supplementary_Table_S3_Significant_genes_identified_by_OWC_aSPU_GATES_sumSTAAR_and_GW_in_UKB_data
Genes (228): AADACL2, ABCB10, ABCC8, ADAM30, ADCY5, ADRB1, AIF1, AKTIP, AMIGO3, ANK1, ANKFY1, ANKH, ANPEP, AP3S2, ARAP1, ARPIN, ARPIN-AP3S2, AS3MT, ASL, ATF6B, ATP2A3, ATP6V1G2, ATXN7, BCAR1, C1GALT1, C6orf15, CACNA1C, CADPS, CALR, CAMKV, CBX1, CCND2, CCNE2, CDC123, CDH13, CDHR4, CDKAL1, CDKN2B, CDSN, CENPW, CHMP4B, CLBA1, CNTN4, CNTNAP2, COASY, COBLL1, CPEB3, CTNNA2, CTNNA3, CTRB1, CTRB2, CTXN1, CWH43, DAND5, DCUN1D4, DDX39B, DEFB114, DGKB, DLGAP1, DNASE2, DOCK1, DPH6, DPP6, DPY19L4, E2F3, EHBP1L1, EML2, ETS1, FAM89B, FARSA, FBXO46, FCHSD2, FGFR3, FKBPL, FNDC4, FTO, GADD45GIP1, GCDH, GCKR, GIP, GIPR, GLIS3, GMPPB, GNAS, GPAT4, GPR137B, GPR4, HERC1, HHEX, HIVEP2, HLA-DOB, HLA-DQA1, HLA-DQB1, HLA-DRB1, HMG20A, HMGA2, HNF1A, HNF1B, HNF4A, HSD17B1, IDE, IFNGR2, IFT172, IGF2BP2, INKA1, INS, INS-IGF2, INTS8, IP6K1, ITGA1, JAZF1, KCNJ11, KCNQ1, KIF11, KLF1, KLF14, LARGE1, LPP, LRP1B, LRRC8E, LTBP3, MACF1, MACROD1, MACROD2, MAGI2, MAP2K7, MARCHF5, MAST1, METAP2, MICB, MLX, MST1, MTNR1B, NALF1, NCR3LG1, NELL1, NFAT5, NFKBIL1, NFRKB, NKX6-3, NOB1, NOTCH2, NPAS3, NQO1, NRBP1, NRXN3, NTM, NUCB2, NUDT5, NUP133, OPCML, PABPC4, PEAK1, PLEKHH2, PPARG, PPM1G, PPP2R2C, PRKG1, PROX1, PRR15L, PSMB8, PSMB9, PSMC3IP, PSMD6, PSORS1C1, PTPRT, QPCTL, RAD23A, RBFOX1, RBL2, RBM5, RETREG3, RNF123, ROBO2, RREB1, RSPO3, SCYL1, SELE, SGCB, SLC30A8, SLC4A1AP, SLC9A9, SLCO4C1, SNAPC2, SNRPD2, SNUPN, SNX11, SORCS2, SPPL3, SSR1, ST6GAL1, STARD10, SUGP1, SUPT7L, SYCE2, SYN2, TAP1, TAP2, TCF7L2, TENM3, TEX14, TFAP2B, TGFBR3L, TH, THADA, THOC7, TLE1, TMEM132D, TMEM45B, TNF, TP53INP1, TRAIP, UBA7, UBE2E2, UBE3C, USP44, VTI1A, WFS1, WHRN, WWOX, WWP2, ZFP36L2, ZKSCAN5, ZMIZ1, ZNF341, ZNF394, ZNF789, ZNRD2
